Paper: PMC8607377
Source: Rummagene, which extracts columns of genes from supplementary tables. Genes are given as human symbols even where the study used another organism, and not in the table's order.

Column: 43556_2021_Article_30.nxml--Surface_marker
Caption: serial transplantation into an animal or to form in vitro spheres upon serial passages [**1**]  Representative surface markers to identify CSCs in various types of cancersCD15CD24CD33CD44CD123CD133CD166
Genes (7): ALCAM, CD24, CD33, CD44, FUT4, IL3RA, PROM1
